Source: Rummagene, which extracts columns of genes from supplementary tables. Genes are given as human symbols even where the study used another organism, and not in the table's order.

Genes (8): CCR7, TNFSF8, CXCL14, IL18, TNFSF15, IL6, CCR1, LTA
Column: 12951_2025_3840_MOESM1_ESM.docx-0-Gene

Paper: PMC12751986
